Paper: PMC11312667
Gene lists read by software from the paper's tables and supplementary files (Rummagene). Names were converted to human gene symbols, whatever the organism studied; row order is not kept.

Column: nihpp-2024.07.30.24311226v1.nxml-Table_1-Chr; nihpp-2024.07.30.24311226v1.nxml-Table_2-Chr
Genes (15): ASXL1 ATM BRCA1 BRCA2 CHL1 CKMT1B DNMT3A IDH2 PTEN RLIM SF3B1 SOX21 SRSF2 TET2 TP53

Column: NIHPP2024.07.30.24311226v1-supplement-1.pdf-37-Unnamed_2
Genes (9): ASXL1 ATM BRCA2 C1orf52 CDKN1A COA7 PTPRK SF3B1 TET2

Column: NIHPP2024.07.30.24311226v1-supplement-1.pdf-39-Unnamed_2
Genes (12): ASXL1 BRCA1 BRCA2 DNMT3A OLIG1 PORCN SOX21 SRSF2 TERT TET2 TP53 UGT1A8

Column: NIHPP2024.07.30.24311226v1-supplement-1.pdf-41-Gene
Genes (16): ASXL1 ATM BRCA1 BRCA2 C1orf52 CHL1 CKMT1B DNMT3A IDH2 PTEN RLIM SF3B1 SOX21 SRSF2 TET2 TP53
